Gene lists read by software from the paper's tables and supplementary files (Rummagene). Names were converted to human gene symbols, whatever the organism studied; row order is not kept.

Genes (432): A2M ABLIM1 ACTA2 ACTB ACTN4 ADAMTS12 ADAMTS13 ADAMTS3 ADAMTS7 ADAMTS9 ADAMTSL2 ADCY5 ADGRA2 ADGRD1 ADGRL2 ADRA2B AGPAT5 AGRN AGTR1 ANGPT2 ANGPTL4 ANGPTL6 ANKHD1 ANO1 ANTXR1 ANTXR2 ANXA6 APBB2 APP ARAP2 ARHGAP1 ARHGAP42 ARHGAP6 ARID5B ART4 ASAP1 ATP11B ATP1A1 ATRX AXL BCAP29 BGN BMP10 BMP5 BMPR1A BMPR2 BRD3 C1QTNF1 C1orf21 C2CD2 C5orf24 C7 CACNA2D1 CADM1 CALD1 CALM1 CALU CAST CBLB CCDC80 CCL2 CD151 CD63 CD81 CD9 CDC42BPA CDC42EP4 CDH2 CDH7 CDK14 CDKN1C CEP170 CFL2 CHST15 CITED2 CKB CLIC4 CLSTN1 CNN3 CNTFR CNTN4 COL14A1 COL18A1 COL21A1 COL3A1 COL4A2 COL4A5 COL5A1 COL5A2 COL6A3 COLEC10 COLEC11 COPZ2 CPED1 CPNE3 CREB3L1 CRHR2 CRTAP CSRP2 CTDSPL CTNNA3 CTRC CTSC CTTNBP2 CXCL12 CYP20A1 CYP7B1 DACT3 DAG1 DAPK2 DBN1 DCBLD2 DDAH2 DEPTOR DES DLC1 DLK1 DMD DPYSL2 DSEL ECM2 EDNRA EDNRB EFEMP2 EFR3A EIF5B EMID1 EMILIN1 EMP3 ENPP2 EPAS1 EPB41L2 ETS1 ETS2 EVA1B FAIM FAM174B FAM180A FAP FARP1 FBLN5 FBN1 FBXO21 FERMT2 FGFR1 FGFR2 FHL1 FHL2 FKBP9 FLNA FN1 FNDC3A FOXO3 FRMD3 FRZB FSTL1 GADD45B GATA6 GDF2 GFPT1 GJC1 GLIPR2 GLP2R GNA12 GNAI1 GOLGA4 GOLGA7 GPBAR1 GPC3 GPM6B GPX8 GRK5 GUCY1A1 GUCY1A2 GUCY1B1 GUSB HAND2 HAPLN3 HBB HGF HHIP HMCN1 HMGB1 HMGB2 HMGN1 HNRNPA1 HNRNPH1 HOXB2 HPGD HPSE HS3ST3B1 HSBP1 HSPB6 HTRA1 IARS1 IGFBP7 IL6ST ILK INMT ITFG1 ITGA9 ITGAV ITGB1 ITGB3 ITIH5 ITM2C KANK2 KCNE4 KCNJ8 KCNS3 KDELR3 KHDRBS3 KIAA1217 LAMB1 LATS2 LGALS1 LGALSL LHFPL6 LHX2 LIFR LOXL2 LPCAT4 LRAT LRRC32 LRRFIP2 LTBP1 LTBP4 LUC7L3 MARCKS MASP1 MDK MFGE8 MFRP MGMT MGST3 MINK1 MMP11 MORF4L1 MT-ATP6 MT-ND2 MT-ND4 MYCBP2 MYL12A MYL9 MYLK MYO1B MYO1D NBEA NCK2 NDRG2 NDUFA1 NECTIN3 NEGR1 NEO1 NEURL1B NGFR NHERF2 NID1 NID2 NOL7 NOP10 NOVA1 NPR3 NR1H4 NRXN1 NT5E NTN1 NUCKS1 OLFML3 ORC5 P3H2 PABPN1 PAG1 PALLD PAM PAWR PBX1 PCDH18 PCDHGA4 PCOLCE PDE5A PDGFRA PDGFRB PDLIM1 PDLIM5 PEAR1 PGM5 PHLDA2 PHLDB1 PHTF2 PKDCC PKIG PLA2R1 PLIN1 PLOD2 PLPP1 PLTP PNISR PNKD PNN PON2 POSTN PPIB PPIC PPP1R12A PPP1R14A PPP1R21 PRDX4 PRELP PRKAR2B PRSS23 PTGES PTH1R PTN PTPA PTPRS PXDN QSOX1 RABGAP1L RAI2 RAMP1 RARRES1 RARRES2 RASA3 RASD1 RBM25 RBMS3 RBP1 RBPMS RCSD1 RECK RELN RGS4 RGS5 RIPOR3 RND3 ROBO1 ROBO2 ROCK2 RPL39 RRAS RRP15 RSPO3 RSU1 RXRA S100A11 SAMD5 SBSPON SEC62 SELENOM SELENOW SEMA3D SEMA4D SEMA6D SEPTIN11 SEPTIN7 SEPTIN8 SEPTIN9 SERPINB6 SERPINB9 SERPING1 SERPINH1 SF3B1 SFMBT2 SFRP1 SGCE SLC12A6 SMOC1 SMOC2 SMTN SNRNP70 SNX3 SOCS1 SORBS1 SPATS2L SPINT2 SPON2 SPRY1 SPTBN1 SRI SRPX ST3GAL4 ST6GAL2 STEAP4 STOM SUMO2 SUPT20H SVEP1 SVIL SYNE2 SYNPO2 TAGLN TANC1 TBXA2R TENT5A TFPI TFPI2 THBS2 TLN1 TM9SF2 TMA7 TMBIM1 TMEFF2 TMEM47 TMEM65 TMX4 TNS2 TNS3 TOX3 TPM1 TPM2 TPM4 TRIB2 TSKU TSPAN3 UACA VAMP5 VASN VCL VEGFC VEGFD VIM VIPR1 WASF3 WFDC1 YWHAZ ZCCHC14 ZCCHC24 ZEB2 ZFP36L1 ZFPM2 ZNF532
Column: ADVS-11-2403095-s011.xlsb-Mesenchymal_stem_cells_DEGs-gene

Genes (544): ABI3BP ABLIM1 ACER3 ACTN4 ADAM15 ADAM33 ADAMTS15 ADAMTS3 ADAMTS5 ADD1 ADGRD1 ADGRG6 ADIRF AEBP1 AFDN AGL AHCYL1 AK1 ALCAM ALDH1A2 ALDH2 ALOX15 AMOTL2 ANGPTL2 ANKRD29 ANTXR1 ANXA1 ANXA2 AOPEP APLP1 APPL2 ARAF ARAP2 ARHGAP18 ARHGAP28 ARHGEF3 ARSL ASH1L ATF6 ATL2 ATP1A1 ATP1B1 ATP2B1 B2M B3GNT7 B4GALT4 B9D1 BAIAP2L1 BCAM BFAR BICC1 BICDL1 BMP3 BMP4 BNC1 BNC2 BRD2 BSCL2 BSDC1 BZW1 C1QTNF2 C4A CACHD1 CALCOCO1 CALD1 CAMKK2 CAPN2 CARD19 CAST CAVIN1 CAVIN3 CCBE1 CCDC107 CCDC39 CCDC6 CCN3 CCN4 CCSER2 CD151 CD2AP CD82 CD9 CDC42EP2 CDC42EP3 CDC5L CDCP1 CDH1 CDH11 CDK14 CDK6 CDKAL1 CDON CFAP20DC CFTR CGNL1 CHD3 CHPF CHRDL1 CITED2 CLIC3 CLIC5 COBLL1 COCH COL15A1 COL1A1 COL1A2 COL3A1 COL4A3 COL4A4 COL4A5 COL5A1 COL6A1 COPZ2 CPE CPNE1 CPXM2 CRB2 CRIM1 CRIP1 CRISPLD1 CRY2 CRYAB CRYL1 CSDC2 CSNK1D CST3 CST6 CTCF CUEDC2 CUX1 CXADR CYBRD1 CYFIP2 DAAM1 DBP DCLK1 DCN DDIT4L DDR1 DDX46 DENND2B DIS3 DISP1 DLGAP4 DMXL1 DNAJB1 DNAJC10 DNAL4 DOCK11 DPCD DSG2 DSP DTX2 DVL1 DYM DYNC2I2 ECM2 ECPAS EEF1A1 EEF1B2 EEF1D EEF1G EEF2 EEF2K EFEMP1 EGFLAM EHD1 EIF3E EIF3F EIF3G EIF3M EIF4A2 EIF4G1 EMP1 EMP3 ENPP1 ENPP2 EPCIP EPS8 EPS8L2 ERBB2 ERGIC3 EZR FAM110C FAM117B FAM20C FAM3C FBXL3 FBXO3 FGF18 FGF2 FIBIN FILIP1 FJX1 FKBP10 FLNA FLRT3 FLYWCH1 FMOD FMR1 FNDC1 FOLR3 FOSB FOXO3 FOXS1 FRAS1 FRZB FZD7 G2E3 GAB1 GABARAPL1 GAL3ST3 GALNS GALNT12 GAS6 GATA5 GATA6 GCNT2 GHR GJA1 GLG1 GLIS2 GPCPD1 GPD2 GPM6A GPR108 GSN GSTM3 GTF2F2 HACD2 HACD4 HCFC1R1 HMGN1 HNRNPH1 HNRNPLL HNRNPU HTRA1 HVCN1 IARS2 ID1 ID2 ID4 IGFALS IGFBP5 IGSF8 IL10RB IL16 IQGAP1 IRS2 ISYNA1 ITGA6 ITGB4 ITGB8 JOSD1 KANSL2 KARS1 KAT2B KCTD3 KCTD9 KHSRP KIF1C KLF10 KLF11 KLF5 KLF9 KLHDC3 KLHDC8A KPNA3 KRT14 KRT7 KRT8 LAMA3 LANCL1 LAPTM4B LDHA LGALS1 LGALS3 LHX9 LIMCH1 LLGL1 LMNA LMO7 LNPEP LOX LRPAP1 LRRC1 LSR LTBP2 LTBP3 LTBP4 MACROH2A2 MALT1 MAP1B MAP3K21 MARCHF3 MATN2 MATN4 MCOLN2 MEGF6 MEIS1 METRNL MGP MICAL2 MKNK2 MLLT6 MLPH MORF4L2 MPND MPZL2 MRPL3 MSRB3 MTMR6 MTUS1 MVP MXRA8 MYEF2 MYO1D NAP1L4 NCCRP1 NCK1 NDRG1 NEK7 NEO1 NFE2L1 NFE2L2 NFIA NFIX NFKBIL1 NHERF1 NOTCH2 NPDC1 NPM1 NPNT NREP NSDHL NT5C3A NUAK2 OGN OLFML2B OLR1 OMD P3H1 P4HA1 P4HA2 PAFAH1B2 PAFAH1B3 PAK4 PALMD PALS1 PAMR1 PARD3 PARD6B PATJ PAXBP1 PCGF2 PCGF5 PCMTD1 PCOLCE PDGFA PDGFC PDGFRL PDK4 PDZD8 PERP PHACTR4 PHLPP2 PIR PJA1 PKD2 PLCE1 PLCL1 PLD1 PLEC PLEKHA7 PLEKHH2 PLLP PLOD3 PLXDC2 PLXNA1 PMEPA1 PNRC1 POLH PPL PPP2R2C PPT1 PPTC7 PRKAG2 PRKDC PRNP PRSS23 PTGIS PTGR3 PTMA PTN PTPN13 PTPN21 PTPN3 PTPRF PTPRK PTPRU PWWP3B RABEP1 RACK1 RARRES2 RASSF8 RBM42 RBMS1 RBPJ RETREG1 REXO2 RFK RGS3 RHOBTB1 RHOU RHPN2 RNASE4 RND1 RNF144A RORC RPL10 RPL17-C18orf32 RPL28 RPS11 RPS17 RPS2 RPS5 RPUSD1 RSPO1 RUSC2 S100A10 S100A11 S100A6 SAMHD1 SDHB SECISBP2L SEMA3C SEMA3D SEMA5A SERINC5 SERPINF1 SERPING1 SF3B4 SFXN3 SH3BP4 SH3PXD2A SLC16A1 SLC40A1 SLC4A4 SLC5A3 SLIT3 SMARCA1 SMARCD2 SMO SMPD1 SMTNL2 SNTB2 SORT1 SOSTDC1 SOX6 SPARC SPIRE2 SPOCK2 SPTBN1 SRPK2 SRPX SSBP2 SSBP3 ST3GAL5 STAC2 STAR STIM1 STK24 STMN3 STRADB STRBP SULF1 SULF2 SYNJ1 TACC2 TAX1BP1 TCP11L2 TEAD1 TENT5C TESC TFDP2 TFPI2 TGFB2 TGM1 TGM2 THBS2 THSD4 TIMP1 TIMP3 TM4SF1 TMEM150C TMEM151A TMEM238 TMEM245 TMEM47 TMEM98 TMTC4 TNRC18 TOB2 TPM3 TRIM56 TSC22D3 TSPAN5 TSPO UAP1 UBALD1 UBC UBR2 UCHL1 UPK1B USP53 USP6NL UTRN VASN VCP VGLL3 VGLL4 VPS13C VWCE WBP1L WFDC2 WNT5A WNT8B WNT9A WT1 WTIP WWC1 WWC2 YBX1 YIF1A ZBTB16 ZBTB44 ZBTB47 ZBTB7C ZFP36L1 ZGPAT ZNF185 ZNF532 ZNF579 ZNF609
Column: ADVS-11-2403095-s011.xlsb-Mesothelia_DEGs-gene

Genes (790): ACTA2 ACTG2 ACTN1 ACTN4 ACTR3 ACYP1 ADAMTS1 ADAMTS4 ADAMTS5 ADAMTS9 ADAMTSL1 ADAP2 ADCY5 ADCY6 ADGRA2 ADIRF ADNP AFAP1 AFF4 AGO2 AHI1 AIG1 AJUBA ALCAM ALYREF ANGPT1 ANGPT4 ANKRD10 ANO1 ANO3 ANO6 ANTXR1 ANXA5 ANXA6 AOPEP AP1AR APBB2 APOD APOLD1 APP ARF4 ARHGAP1 ARHGAP24 ARHGAP5 ARHGAP6 ARID1B ARID5B ARL13B ARL5B ARPC5 ASAP2 ASPN ATF3 ATF4 ATP1A4 ATP1B2 ATP2A2 ATP2B4 ATP5MC2 ATRX AXL BANF1 BAZ1A BCAM BCL6 BCL9L BCR BEX3 BHLHE40 BIRC3 BLOC1S1 BMPR1A BRAF BRD3 BTF3 BTG3 BUB3 C11orf58 C1QBP C5orf24 CACNA2D1 CALD1 CAMK1 CAMK2D CAMK2G CAPZA2 CARD19 CASQ2 CAV2 CAVIN1 CAVIN3 CBX1 CBX3 CCDC3 CCDC80 CCDC88A CCDC9 CCL19 CCL2 CCN1 CCN3 CCND2 CCNG1 CCNI CCNL1 CCSER2 CCT4 CCT7 CCT8 CD248 CD9 CDC42BPA CDC42EP4 CDH11 CDH13 CDK19 CDKN1A CDKN1C CDNF CEBPB CEP162 CEP170 CEP57 CFAP68 CFL1 CHD1 CHD4 CHP1 CISH CKB CKS2 CLIC4 CLINT1 CLIP1 CNBP CNN1 CNN2 CNOT2 CNOT9 COL12A1 COL18A1 COL1A2 COL4A2 COL4A5 COL4A6 COL5A2 COL6A1 COQ10B COX17 COX4I2 COX7A2 COXFA4L2 CPE CPT1A CREB1 CREB5 CREBZF CREM CRIM1 CRIP2 CRISPLD2 CRTC3 CRYAB CS CSPG4 CSRNP1 CSRP1 CSRP2 CTNNA3 CTRC CXCL2 CYCS CYP20A1 DAAM2 DAB2IP DACT3 DAG1 DBNDD2 DCAF5 DCLK1 DCTN3 DCUN1D3 DDAH2 DDX24 DDX3X DDX5 DEK DENND2C DENND4A DES DHRS3 DMD DNAJC10 DSTN DYNC1I2 DYNC1LI1 DYNLT1 DYRK2 EBF1 ECM2 EDNRA EDNRB EEF1G EFR3B EGR1 EHBP1L1 EIF1 EIF1B EIF2A EIF3F EIF3H EIF4A1 EIF4E EIF4G2 ELL2 ELOC EMP1 EMP3 ENAH EPAS1 EPS8 ESYT1 ESYT2 ETV1 EZR FABP3 FAM133B FAM13C FAM162B FAM177A1 FARP1 FBL FBLIM1 FBXO30 FBXO33 FERMT2 FHL3 FHL5 FILIP1 FILIP1L FJX1 FLNA FNBP1 FNIP2 FOSB FOXS1 FRMD3 FRMD4A FRZB FUS GAB1 GADD45A GADD45B GALNT18 GALR1 GCNT2 GEM GGCX GJA4 GJC1 GLA GLIPR2 GLS GNPNAT1 GPC6 GPER1 GPR20 GPRC5C GSK3B GTF2E2 GUCY1A1 GUCY1B1 H3-3A HAS1 HAT1 HDAC2 HDAC5 HECTD1 HEY1 HEY2 HEYL HIGD1B HILPDA HIPK3 HMGB1 HMGN1 HMGN5 HMGXB4 HNRNPA0 HNRNPA1 HNRNPA2B1 HNRNPAB HNRNPD HNRNPDL HNRNPH1 HNRNPLL HNRNPR HOMER1 HRC HSD11B1L HSP90AA1 HSP90AB1 HSPA13 HSPB8 ID3 ID4 IDI1 IER3 IER5 IFRD1 IGFBP7 IL17B IL6 ILK INPP5A IPO5 IPO7 IQGAP1 IRAG1 IRS2 ISYNA1 ITGA1 ITGA7 ITGAV ITGB1 ITIH4 ITIH5 ITM2B ITPR1 IWS1 JAG1 JAK2 KANK1 KANK2 KAT6B KBTBD6 KCNAB1 KCNJ8 KCNS3 KCP KCTD10 KCTD20 KDM5B KGD4 KHDRBS1 KIF5B KITLG KLF10 KLF11 KLF12 KLF2 KLF6 KLF9 KLHL15 KLHL23 KLHL28 LAMA4 LAMC1 LCLAT1 LDLR LENG8 LGALS1 LGALSL LHFPL6 LITAF LIX1L LMNA LMOD1 LPP LRRC10B LRRC32 LSM5 LSMEM1 LYNX1 LYSMD3 LZTS1 MAFF MAGOHB MAMDC4 MAP1B MAP1LC3A MAP3K20 MAPRE2 MAT2A MATN2 MBNL1 MCAM MCM6 MCM7 MED13L MED14 MEF2C MEF2D METAP2 MEX3C MFAP4 MFGE8 MFHAS1 MGP MIDN MPDZ MPRIP MRGPRF MRPL11 MRPL20 MSRB3 MTERF3 MTSS2 MYADM MYC MYH11 MYL9 MYLK MYO1B MYO5A MYOM1 NAA50 NAB1 NAF1 NAP1L1 NASP NCK2 NCKAP1 NDEL1 NDUFB5 NEO1 NES NET1 NEURL1B NEXN NFIA NFIL3 NFKBIA NGF NIBAN1 NMD3 NME1 NOCT NOLC1 NOP56 NOTCH2 NOTCH3 NPM1 NR2F2 NR4A1 NR4A2 NR4A3 NREP NRP1 NSA2 NSMCE1 NSRP1 NTF3 NUCKS1 NUDT21 NUP153 OAZ2 OLFML2A OXCT1 PABPC4 PACSIN2 PALLD PALM2AKAP2 PAPLN PARM1 PAWR PBRM1 PBX1 PCDH18 PCF11 PDE1A PDE3A PDE4A PDE5A PDGFA PDGFRB PDLIM5 PDLIM7 PEAR1 PER1 PFDN2 PFN2 PGM5 PHLDA2 PHLDB2 PHTF2 PIM3 PIP5K1B PITPNA PJA2 PKDCC PKIA PKIG PLCB1 PLCD1 PLCL1 PLEC PLEKHA2 PLEKHG3 PLP2 PLS3 PLSCR4 PMEPA1 PNISR PNN PNRC1 POLR1D POSTN PPA1 PPIA PPIG PPP1CB PPP1R12A PPP1R12B PPP1R12C PPP1R14A PPP1R15A PPP1R15B PPP2R2A PPP2R5A PPP3CB PRKAR1A PRKAR2B PRKG1 PRNP PROM1 PRP4K PRRC2B PRTFDC1 PRXL2B PSIP1 PSMD4 PSPC1 PTGES3L PTMA PTP4A3 PTPN1 PTPRK PUM1 PYGM RAB6A RACK1 RAD21 RALGAPA1 RAP1A RASD1 RASGEF1B RASL11A RASL12 RASSF1 RASSF3 RASSF8 RBBP6 RBFOX2 RBM26 RBM3 RBPJ RBPMS RBPMS2 RCAN2 RCSD1 REEP3 RGS16 RGS4 RGS5 RHBDF1 RHOB RHOQ RHOT1 RND3 RNF122 RNF149 RNF19A RNF38 RNF6 RNMT ROCK1 RP2 RPA3 RPL14 RPL15 RPL17-C18orf32 RPL22L1 RPL23 RPL23A RPL27 RPL3 RPL31 RPL35A RPL36A-HNRNPH2 RPL4 RPL5 RPL7 RPL7A RPLP0 RPS13 RPS15 RPS16 RPS19 RPS2 RPS20 RPS23 RPS25 RPS27A RPS3 RPS3A RPS4X RPS8 RPS9 RRAD RRAS RSL1D1 RSU1 RTF1 S100A11 S100A6 S1PR5 SAMD4A SAMD4B SBDS SDC2 SEC24D SELENOW SEMA5A SEPTIN11 SEPTIN7 SEPTIN8 SERPINE1 SERPINE2 SERTAD1 SERTAD3 SF3B6 SH2B3 SIK2 SIPA1L2 SIVA1 SKIL SKP1 SLC25A25 SLC25A3 SLC25A36 SLC25A6 SLC30A9 SLC4A7 SLC7A2 SLC8A1 SLIT2 SLIT3 SLMAP SMAD5 SMARCA1 SMARCA5 SMARCD3 SMC2 SMC3 SMG7 SMNDC1 SMTN SNAI2 SNRPD1 SNRPE SNRPF SNRPG SNRPN SNTB1 SNU13 SNX18 SOCS3 SOCS4 SOCS5 SON SORBS2 SOX6 SPAG9 SPARC SPARCL1 SPRY1 SPRY2 SPRY4 SRSF1 SRSF3 SRSF7 SSPN STK38L STMN1 STOM STPG4 STRN3 STUM STX11 SULF1 SUMO2 SUSD5 SYNE2 SYNPO2 SYTL2 TACC2 TAF9B TAGLN TANC1 TBC1D1 TBC1D12 TBCA TBX2 TCERG1 TDG TEAD1 TEAD3 TET1 TET2 TFPI2 TGFB2 TGFB3 TGIF1 THOC6 TIA1 TIMP1 TIMP3 TIPE1 TM4SF1 TMEM182 TMEM263 TMEM47 TMEM51 TMEM87B TMSB4X TMX4 TNPO1 TNS1 TOB2 TP53BP2 TP53I11 TPM1 TPM2 TPM4 TPPP3 TRIB2 TRIM28 TRIM47 TRPC6 TSPAN12 TSPAN2 TSPAN31 TTC7B TTLL7 TUBA1B TUBB2B TUBB4B TUBB6 TXN UAP1 UBC UBE2D2 UBE2E2 UBE2H UBE2S USP10 USP37 USP39 UTRN VASN VASP VCAN VCL VDAC3 VEZF1 VIM VLDLR VMP1 VSTM4 WDR1 WSB1 WTIP YAP1 YBX1 YWHAZ ZBED5 ZBTB10 ZBTB35 ZBTB38 ZC2HC1A ZCRB1 ZEB2 ZFAND5 ZFHX3 ZFP36 ZNF532 ZRANB2 ZSWIM6 ZYX
Column: ADVS-11-2403095-s011.xlsb-VSMC_DEGs-gene

Genes (13): MT-ATP6 MT-ATP8 MT-CO1 MT-CO2 MT-CO3 MT-CYB MT-ND1 MT-ND2 MT-ND3 MT-ND4 MT-ND4L MT-ND5 MT-ND6
Column: ADVS-11-2403095-s008.xlsx-gene_signature-Mitochondrion

Genes (19): CCL5 CCR7 CD40 CD80 CD86 CXCL10 CXCL11 CXCL9 FCGR1A IDO1 IL1A IL1B IL6 IRF1 IRF5 KYNU MARCO NOS2 TNF
Column: ADVS-11-2403095-s008.xlsx-gene_signature-M1_Polarization; ADVS-11-2403095-s008.xlsx-gene_signature-M1_Polarization_1

Genes (10): CCL13 CCL17 CCL2 CCL22 CCL3 CCL5 CCL7 CCL8 IL1B TNF
Column: ADVS-11-2403095-s008.xlsx-gene_signature-Pro_inflammatory

Genes (15): CD274 CSF2 CTLA4 CXCL12 CXCL5 CXCL8 ENTPD1 FOXP3 IDO1 LGALS3 MIF PDCD1 PTGS2 TIGIT VEGFA
Column: ADVS-11-2403095-s008.xlsx-gene_signature-Anti_inflammatory

Genes (49): ARG1 ARG2 CCL13 CCL17 CCL18 CCL20 CCL22 CCL24 CCL4 CD14 CD163 CD200R1 CD274 CD276 CD68 CLEC7A CSF1R CTSA CTSB CTSD EGF FASLG FCER2 FN1 IL10 IL1R2 IL1RN IL4R IRF4 LYVE1 MARCO MMP14 MMP19 MMP9 MRC1 MSR1 PDCD1LG2 PTPRC TGFB1 TGFB2 TGFB3 TNFSF12 TNFSF8 VEGFA VEGFB VEGFC VEGFD VTCN1 WNT7B
Column: ADVS-11-2403095-s008.xlsx-gene_signature-M2_Polarization

Genes (21): AGPAT4 CDIPT CDS1 CHKB CHPT1 CRLS1 DGAT1 DGAT2 DGKZ ETNK1 GPAM GPAT4 PCYT1A PCYT2 PEMT PISD PLA2G1B PLD1 PNPLA2 PTDSS1 PTDSS2
Column: ADVS-11-2403095-s008.xlsx-gene_signature-Glycerolipids_metabolism

Genes (58): ADAM17 BAG4 BIRC2 BIRC3 CASP8 CAV1 CFLAR CHUK CLIP3 CYLD FADD IKBKB IKBKG MADD MAP2K3 MAP2K7 MAP3K1 MAP3K3 MAP3K5 MAP3K7 NFKB1 NSMAF OTUD7B OTULIN RACK1 RBCK1 RELA RFFL RIPK1 RNF31 RPS27A SHARPIN SMPD1 SMPD2 SMPD3 SPPL2A SPPL2B SQSTM1 STAT1 TAB1 TAB2 TAB3 TAX1BP1 TNF TNFAIP3 TNFRSF1A TNFRSF1B TRADD TRAF1 TRAF2 TXN UBA52 UBB UBC USP2 USP21 USP4 XIAP
Column: ADVS-11-2403095-s008.xlsx-gene_signature-TNF-NFκB_signaling

Genes (84): ACKR5 ADAM23 ADGRL4 ALKAL2 ANGPTL4 AP2M1 ATP1B1 C1QTNF1 CASKIN2 CCND1 CD164 CD44 CD93 CLDN5 CLEC14A CLEC3B CLIC4 CLTA CNP CPEB4 CTSC CTSV CX3CR1 CXCL14 DAB2 DNASE1L3 ECM1 EFHC1 EHD3 EMB EMILIN1 ENG ESAM EVA1B FAM111A FAM167B FCN2 GRB10 GRB14 HGF HSBP1 IFI27 IL13RA1 IL13RA2 IL6ST KDR LRRC57 LTC4S LXN LYVE1 MAF MASP2 MDH1 MRC1 MT1A NAA20 NELL2 NR5A2 NRP1 OIT3 OSMR PMP22 PRICKLE1 PROS1 RARRES2 RNF122 SELENOP SERPINH1 SOCS1 SOD3 STAB1 SYT2 TCN2 TGFBR3 TINAGL1 TM4SF18 TMEM204 TMEM88 TMSB15B TOLLIP TSC22D1 UPP1 VMO1 YBX3
Column: ADVS-11-2403095-s008.xlsx-gene_signature-Endo_signature_1

Genes (272): ABCA1 ABCC5 ABHD12 ACER3 ACP2 ACP5 ADA2 ADAP2 ADGRE5 ADM ADORA3 AIF1 AKR1B1 ALOX5AP APBB1IP APOE ARL6IP1 ARPC1B ARPC5 ARRB2 ARRDC3 ASAH1 ATP2B1 ATP6V1G3 AXL B2M BANK1 BCL2A1 BIRC3 BLVRB BST2 C1QA C1QB C1QC C3orf38 C4BPA C5AR1 CCL14 CCL3L1 CCL4 CCL8 CD14 CD163 CD2AP CD300C CD302 CD4 CD53 CD68 CD86 CDH5 CDNF CEBPB CFD CFP CLEC4F CMYA5 CNDP2 CORO1B CREG1 CSF1R CSF2RB CST3 CTRC CTSA CTSB CTSH CTSS CTSZ CXCL10 CXCL12 CYBA CYBB DDIT4 DNAJB1 DNASE1L1 DNASE2 DOCK10 DOCK2 DRAM2 DUSP1 DUSP2 EDN1 EPB41L2 EPB41L3 EVI2B EVL FCER1G FCGR3A FERMT3 FGD2 FJX1 FKBP5 FOLR1 FOS FTL FYB1 GADD45B GBA1 GBP1 GIMAP4 GLIPR1 GLUL GM2A GMFG GNG10 GNS GPCPD1 GPD1L GPNMB GPR34 GPX1 GRB2 GRK3 GRN GUSB HAVCR2 HCK HEXB HMOX1 HPGD HPRT1 HS3ST3B1 HSP90AA1 HSPA6 HSPD1 HSPH1 ICAM1 ID2 ID3 IFI30 IGSF6 IL10RA IL18 IL6R INSIG1 IQGAP1 IRF5 IRF8 ITGA4 ITGAV ITGB2 ITM2B LAMP1 LAPTM5 LAT2 LCP1 LCP2 LGALS3BP LGALS8 LGMN LIPA LRRC25 LY86 LY96 MAN2B1 MARCKS MAT2B MSMB MSR1 MX2 MYC NAAA NAGK NCF4 NCKAP1L NCOA4 NFAM1 NFKBIA NFKBIZ NKG7 NLRP3 NPC2 NPL NR3C1 NR4A1 NRIP1 NUPR1 OGFRL1 OSTF1 OTULINL P4HA1 PAMR1 PDE4B PFN1 PHACTR1 PID1 PIK3AP1 PLAU PLD3 PLEK PLIN2 PLVAP PMAIP1 PRDX1 PRPS2 PRXL2A PSAP PTPN18 PTPN6 PTPRC PTPRJ RAB32 RASGEF1B RESF1 RGCC RGS1 RGS18 RGS19 RGS2 RNF13 SASH1 SAT1 SCARB2 SCPEP1 SDC3 SFT2D1 SGPP1 SIGLEC1 SIRPA SLC25A4 SLC38A6 SLC3A2 SLC40A1 SLC7A7 SLC7A8 SLC8B1 SMPDL3A SNX10 SPI1 SPIC SPON2 SQSTM1 SRGN STK17A STPG4 STX11 TAGAP TCF7L2 TENT5A TENT5C TFEC TGFBI THBS2 TIMD4 TKT TLN1 TLR2 TLR4 TLR8 TMEM26 TMSB4X TNF TNFAIP3 TNFRSF1B TNS3 TP53INP1 TPD52 TPM2 TUT7 TXNIP TYROBP UBB UNC93B1 VAV1 VCAM1 VSIG4 YKT6 ZEB2 ZFP36 ZFP36L1 ZYX
Column: ADVS-11-2403095-s008.xlsx-gene_signature-Endo_signature_2

Genes (182): ABCG2 ABLIM1 ACKR3 ACVRL1 ADAM15 ADAMTS1 ADAMTS9 AGRN AOPEP APBB2 APOA1 APOLD1 APP ARF4 ARL15 ARMCX2 ATF3 ATP13A3 ATP2B1 BCAM BHLHE40 BIRC3 BMX CALD1 CAV2 CAVIN1 CCN1 CCN2 CCND2 CD151 CD2AP CD34 CD9 CDKN1C CHP2 CKS2 COL14A1 COL15A1 COL18A1 CRIM1 CRIP2 CXCL12 CXCL2 CYCS CYYR1 DEPP1 DLL4 DNAJB1 DOCK9 DPY19L1 DST EDN1 EDNRB EFNA5 EFNB1 EFNB2 EGR1 ELK3 EMP1 EPAS1 EPHX1 FABP5 FBLN2 FBLN5 FBXL7 FGF2 FILIP1 FLI1 FN1 FOS FOSB FOXP1 FSCN1 FSTL1 FZD6 GADD45A GADD45G GJA4 GJA5 GPIHBP1 GSN HEY1 HIF1A HLA-DRA HMCN1 HSPB1 HSPG2 HTRA1 ID1 IFNGR1 IFRD1 IGFBP2 IGFBP7 IL33 INSR IQGAP1 ITM2A ITM2B ITPRID2 JAG1 JAM2 JARID2 JCAD KITLG KLF10 KLF2 KLF4 KTN1 LDB2 LMCD1 LMNA LRRC3B LTBP1 LTBP4 MAST4 MDK MECOM MGP MMRN2 MTSS1 NDRG1 NFKBIA NHERF2 NPDC1 NR4A1 NREP NTN4 NUDT14 OAZ2 ORAI1 PALM2AKAP2 PBX1 PCMTD1 PDGFD PECAM1 PGRMC1 PHLDA2 PLEC PLK2 PLS3 PMEPA1 PNRC1 PPP1R15A PREX2 PRNP PTMA PTPRB RHOB SELENOW SEMA3G SERPINE1 SLC38A2 SLC45A4 SLCO2A1 SLPI SORBS2 SOX17 SOX18 SOX7 SPAG9 SPARCL1 SYNE2 TAMALIN TGM2 THBS1 TIMP1 TIMP3 TLE1 TM4SF1 TMEM47 TMOD3 TMSB4X TSPAN13 TXN UACA UBB UBC UTRN VEGFC VIM VWF ZFP36
Column: ADVS-11-2403095-s008.xlsx-gene_signature-Endo_signature_3

Genes (108): ACSL4 ACTR3 ADGRE5 ADGRG1 AHSG ALB APOE APOH ARHGDIB ATP8A1 BCL2A1 BIRC3 C5AR1 CAP1 CBLB CCL4 CCL5 CD2 CD3D CD48 CD53 CD69 CEBPB CORO1A COXFA4L3 CREM CRIP1 CST7 CTSW CXCL12 CXCL2 CXCR4 CYTIP DOCK8 DUSP2 EMP3 EZR FCER1G FGL2 FLNA GBP1 GIMAP4 GPR171 GPR183 HLA-DRA HMGB2 HOPX ITGA4 ITGAM ITGB2 ITK ITM2C KLRB1 KLRC1 KLRK1 LCP1 MAP3K8 MBNL1 MT1A NDEL1 NFKBIA NKG7 NR4A2 ODC1 PHACTR1 PIK3R1 PIM1 PLEK PLXNC1 PMAIP1 PSPC1 PTPN1 PTPRC PTPRCAP RAB8B RAC2 REL RGCC RGS1 RORA RPS8 RUNX3 S100A1 S100A4 S100A6 SAMSN1 SELL SEPTIN1 SERPINB1 SH2D1A SP4 SRGN STK17A STK17B TAGAP TF TIMP1 TNFRSF1B TRAT1 TSPO TXK TYROBP UCP2 VASP VIM WDR74 XCL1 ZFP36L2
Column: ADVS-11-2403095-s008.xlsx-gene_signature-Endo_signature_4

Genes (188): ABI3BP ACKR1 ACKR3 ADAM15 ADAMTS1 ADAMTS4 AGRN ANO6 ANXA1 ANXA2 ANXA5 AOPEP APLNR APP ARL4A ARL4D ARNT ARRB1 ASS1 ATP1A1 ATP2B4 ATP8B1 B2M BHLHE40 CA8 CALCRL CALML4 CASKIN2 CAVIN2 CCN2 CCND3 CD109 CD200 CD34 CD47 CD9 CDC42EP3 CDH11 CEMIP CEMIP2 CLIC5 CLSTN3 CMTM8 COL5A2 CRIM1 CSF1 CXCL2 CYP1B1 CYP26B1 CYYR1 DHRS3 DOC2B DST DUSP4 EDN1 EDNRB EIF4G2 ELK3 EMP1 EMP3 ENPP1 EPHB4 FBLIM1 FBLN2 FBN1 FCER1A FGD5 FGF13 FILIP1L FLI1 FLRT2 FLRT3 FOXP1 FSTL1 GATA6 GBP1 GJA1 GJA4 HMCN1 HS3ST1 HSPG2 HYAL1 HYAL2 IFI27 IGFBP2 IGFBP5 IGFBP7 IL1R1 IL33 IL6 IRF1 JAG1 JAM2 KLF2 KLF4 KLHL13 LAMB1 LDB2 LHX6 LIFR LMCD1 LMO2 LRATD2 LRRC70 LTBP1 MAPRE2 MDK MEF2C MEIS2 MFAP2 MICAL2 MMP14 MMP28 MRAS MTCH1 MYO1C NDUFA8 NET1 NFE2L1 NHERF2 NOS3 NPR1 NPTN NR2F2 NREP NRP2 NUAK1 OLFML2A OLR1 PALM PALM2AKAP2 PCDH17 PCMTD1 PDE2A PDE7B PECAM1 PI16 PLAT PLK2 PLVAP PNP PNRC1 PNRC2 PRICKLE2 PRSS23 PTGS2 PTPRB RAB11A RAB1A RAMP2 RASSF9 RBP1 RDH10 RND1 RORA RSPO3 S100A10 SBSPON SELENOM SERTM1 SESN3 SH3BP5 SLC6A6 SLCO2A1 SMOC1 SNTB2 SPARC SPTBN1 SRPX ST8SIA2 STC1 STXBP6 SULT1A3 TEK TGFB2 TGM2 TIMP3 TM4SF1 TMBIM1 TNFRSF21 TP53I11 TRIB2 WFDC1 WNT2 WNT9B ZCCHC24 ZGPAT ZNF503
Column: ADVS-11-2403095-s008.xlsx-gene_signature-Endo_signature_5

Genes (252): ABCC1 ABI3BP ACTN1 ADAM10 ADAM19 AFDN AGRN ANGPT2 ANGPTL2 ANXA2 ANXA4 ANXA5 AP1AR APOA1 APOLD1 ARHGAP18 ARHGAP6 ARL4A ARNT ASS1 ATF3 BCR BOK CALD1 CALML4 CAV2 CAVIN1 CAVIN2 CAVIN3 CCL21 CD40 CD9 CDC42EP5 CDKL1 CDKN1C CDNF CGNL1 CHP2 CLCN3 CLDN5 COG3 COL18A1 COL5A2 COPZ2 CORO1C CPD CST7 CXXC5 DHRS3 DNASE1L3 DOCK9 DST DTNBP1 DTX1 DUSP1 DUSP6 EEF1A1 EEF1G EFCC1 EFNA1 ELK4 EML4 EMP1 EPB41L2 FABP5 FBLN2 FGL2 FLT4 FOS FOSB FOXP1 FRMD4B FSCN1 GALNT1 GALNT18 GAS6 GGT5 GHSR GJA1 GJA4 GJC2 GNAI1 GPIHBP1 GPM6A GPRC5C H3-3A HNRNPA0 HOXB7 HS3ST1 HSD3B7 HSP90AB1 HSPB1 ID1 IER3 IGF1 IGFBP7 IPO11 ITGB1 ITGB4 KANK3 KLF10 KLF2 KLF4 LAMA4 LAMB1 LAMC1 LAPTM5 LASP1 LAYN LDB2 LFNG LMNA LOXL1 LRRC70 LYN MAFF MAP3K1 MAP4K5 MARCKS MDFI MDK METRNL MGLL MGP MMP14 MMP17 MMP2 MMP28 MMRN1 MPZL1 N4BP3 NEXN NFAT5 NFIA NFIB NFIX NID1 NID2 NR2F1 NR2F2 NREP NRP2 NXN OLFML2A PARD6G PARK7 PDE5A PEA15 PEAR1 PFDN4 PGM5 PHLDA2 PKIG PLOD2 PLPP1 PLSCR4 PLXDC2 POLR1D POLR2F PPFIBP1 PPP1R15A PPP3CA PRKCZ PROX1 PTX3 RAB11A RAB3IL1 RAMP2 RARRES2 RASSF9 RCAN3 REEP1 REEP3 RELN RFTN2 RHOJ RPL10 RPL11 RPL14 RPL17-C18orf32 RPL22 RPL23 RPL34 RPL35A RPL37 RPL5 RPL6 RPL7 RPS15A RPS20 RPS25 RPS27A RPS28 RPS3 RPS3A RPS5 RPS8 RPS9 S100A10 S1PR1 SCN1B SCN3A SEMA3D SEMA6A SERINC5 SESN3 SH3GL1 SHC1 SIRPA SLC38A2 SLCO2B1 SMAD1 SMTN SNRK SNTB2 SOX18 SPTBN1 STAB1 SVIL TANC1 TC2N TCEA2 TCF4 TFDP2 TFPI TGFB3 TGIF1 TIMP1 TIMP3 TIPE3 TM6SF1 TMEM52 TMOD4 TMSB4X TPM1 TPM4 TPT1 TRPC6 TSC22D2 TSPAN18 TSPAN5 TSPO UBE2E2 UBTD1 UNC5B VAMP5 VIM VWF WASF3 WWTR1 ZFP36L1 ZNF521
Column: ADVS-11-2403095-s008.xlsx-gene_signature-Endo_signature_6

Paper: PMC11321654 (part 9 of 9)
